Paper: PMC12246199
Source: Rummagene, which extracts columns of genes from supplementary tables. Genes are given as human symbols even where the study used another organism, and not in the table's order.

Column: 41597_2025_5488_MOESM4_ESM.docx-1-Gene_symbol_COVID_vs_HC
Genes (43): ADAMTS2, C1QC, CCL2, CCL8, CD177, CFAP77, CH25H, CHI3L1, CXCL10, CYP19A1, EPB41L4B, FAM20A, FAP, HESX1, IFI27, IFI44L, ISG15, KLF14, KRTAP10-3, LAMP3, MMP8, NCKAP5, NECAB1, NOG, NRCAM, OLAH, OTOF, PCOLCE2, PCSK9, PGF, PRSS33, RNASE1, RPL3L, RSAD2, SDC1, SERPING1, SIGLEC1, SLC51A, SYTL5, TIMP4, TIPE3, TMT1B, USP18
